Paper: PMC8699643
Gene lists read by software from the paper's tables and supplementary files (Rummagene). Names were converted to human gene symbols, whatever the organism studied; row order is not kept.

Column: pone.0260514.s004.xlsx-Table_6_result-Gene_Name
Caption: nucleotide polymorphisms (SNPs) were identified in 31 DEGs between higher and lower USFA groups (**S4 Table**)  Total SNP detected by RNA-Seq in liver Javanese fat tailed sheep with higher and lower fatty acid composition.(XLSX)  Click here for additional data file
Genes (31): AHSG, APOA5, B4GALT1, BHMT, CCDC17, CD7, CFHR5, CMTM6, COL27A1, DIRAS3, GFPT1, GSTCD, GUCA2A, KBTBD11, KCTD2, LEPR, LRRC3, NCMAP, PIGR, POFUT4, PTK6, PTPRD, QSOX1, SAMD14, SDC3, SEL1L, SLC25A30, ST3GAL1, TGFBR2, TSN, TTC38

Column: pone.0260514.s002.xlsx-Sheet1-Gene
Caption: SDC3, GPRASP1 were the common Hub genes in both PPI and co-expression network analysis (**S2**)  List of genes involved in PPI network related to fatty acid metabolism in the liver of Javanese fat tailed sheep.(XLSX)  Click here for additional data file
Genes (515): ABL1, ACADVL, ACTA1, ACTA2, ACVRL1, ADAM15, ADRA1D, ADRB1, AHDC1, AHSG, AKT1, ALB, ALG9, ALOX12, AMFR, ANKS1B, AP2A1, AP2B1, AP2M1, APC, APOA5, APP, AR, ARHGEF6, ARMCX5-GPRASP2, ARRB1, ARRB2, ATF2, ATG12, ATP6V1B1, ATXN7, AUP1, B4GALT1, BBS2, BBS4, BCL6, BHMT, BIK, BMI1, BPTF, BZW1, C8orf33, CALCR, CALM1, CALM2, CALM3, CAND1, CBL, CBR3, CBX4, CBX6, CCDC158, CCDC17, CCDC33, CCDC8, CCNA1, CCNB1, CCNB2, CCT3, CCT4, CCT5, CCT8, CD14, CD19, CD22, CD36, CD7, CDC42, CDC42EP5, CDC7, CDK11A, CDK11B, CDK5RAP3, CDK6, CEBPA, CELSR3, CEP135, CEP350, CHAF1B, CHRM1, CHRM2, CIB1, CKAP2, CLN5, CLU, CMTM6, COMMD3-BMI1, COP1, COPS5, CP, CPTP, CREBBP, CREG1, CRIPTO, CSF1R, CSK, CSNK2B, CTNNB1, CTTN, CUEDC2, CUL1, CUL2, CUL3, CUL5, CXCR4, DAB1, DAB2, DACT1, DCN, DERL1, DERL2, DERL3, DNMT1, DNMT3B, DST, DUSP10, DYNC2H1, DYNC2LI1, ECT2, EDEM1, EEF1A1, EFHC2, EGFR, EIF1B, EIF3A, ELAVL1, ELOB, ELOC, ELP4, EMD, EP300, EPB41, EPOR, EPS8, ERBB2, ERBB3, ERCC6, ERLEC1, ETV6, EXOC5, FABP7, FAF2, FAM8A1, FAM9B, FAS, FBXO2, FBXO34, FBXO6, FBXW4, FCHO1, FGF2, FGFR3, FKBP5, FLNA, FLNB, FN1, FOXK2, FOXRED2, FSTL1, FYN, GAB1, GABARAPL2, GFPT1, GFRA1, GHR, GLYAT, GOLGA2, GPC1, GPRASP1, GPRASP2, GRB2, GSTK1, GTPBP4, GULP1, H2BC21, H3-3A, H3-3B, H3C1, H3C10, H3C11, H3C12, H3C2, H3C3, H3C4, H3C6, H3C7, H3C8, H4C1, H4C11, H4C12, H4C13, H4C14, H4C15, H4C16, H4C2, H4C3, H4C4, H4C5, H4C6, H4C8, H4C9, HDAC2, HDAC5, HEY2, HGH1, HIVEP1, HLA-B, HMOX2, HOXC9, HSP90AA1, HSP90AB1, HTR7, HTT, HUWE1, IFT140, IGF1R, IGF2, IGF2BP1, IGF2BP2, IGF2BP3, IGF2R, IL12RB2, IL2RB, IL6ST, ILF2, INSR, IQCB1, IQGAP1, IRS1, IRS2, ITGA4, ITGA5, ITGB1, ITGB3, ITGB4, ITSN1, JAK1, JAK2, JAK3, KCTD2, KDM1A, KHDRBS1, KHDRBS2, KIAA1958, KRI1, KRT31, KRT7, KRTAP5-9, L3MBTL1, LAMTOR3, LAMTOR5, LAS1L, LCK, LEP, LEPR, LEPROT, LGALS1, LIG4, LRRK2, LTF, LYN, LYZ, MAFB, MAGOH, MAP1LC3B, MAP1S, MAP2K1, MAP2K4, MAP3K5, MAP3K7, MAP7D1, MAPK11, MAPK15, MAPK6, MAPK8, MAPK8IP1, MAPRE1, MARK2, MAST2, MCC, MCM2, MCM3, MCM3AP, MCM4, MCM6, MCM7, MCMBP, MEGF10, MET, MIS12, MMS22L, MORF4L1, MOV10, MPRIP, MTOR, MTSS1, MTUS2, MUC7, MYC, MYOC, NAV3, NCOR1, NCOR2, NFKB1, NFKBIA, NME4, NONO, NOP56, NPM1, NRP2, NUCLEOLIN, NUMA1, OCLN, OFD1, OPRK1, OPRL1, OPRM1, OS9, PACS1, PAIP1, PAK1, PAXIP1, PBK, PCGF1, PCGF3, PCGF5, PCGF6, PCNA, PCYT1B, PDGFRB, PDLIM7, PDPK1, PEG10, PEX14, PFDN1, PHC1, PHC2, PHC3, PI4K2A, PIGR, PIK3R1, PIN1, PLCG1, PLIN3, PPBP, PPP1CA, PPP1R16B, PPP2R5E, PREX1, PRKAA2, PRKAB1, PRKAB2, PRKN, PRLR, PRSS23, PSMA3, PTK2, PTK2B, PTK6, PTPN11, PTPN6, PTPRC, PTPRD, PTPRJ, PTPRS, PYHIN1, RAB11FIP3, RAB11FIP4, RAB35, RAB3B, RAB5B, RACGAP1, RAD17, RAD21, RASA1, RB1, RBMX, REEP5, REL, RELA, RGS12, RICTOR, RING1, RNF2, RNF213, RNF31, RNF41, RNF7, RPA1, RPA2, RPA3, RPL7A, RPN1, RPTOR, RRAD, RTL9, RYK, SARAF, SCAPER, SDC1, SDC3, SECTM1, SEL1L, SFPQ, SGK1, SGSM2, SH2D2A, SH3KBP1, SHBG, SHH, SIGLEC7, SIN3A, SIRT7, SKIL, SLC39A10, SLC43A2, SLIT2, SLX4, SMAD6, SMARCD1, SMNDC1, SMURF2, SNAPIN, SNW1, SNX1, SNX2, SNX4, SNX6, SOCS2, SOCS3, SOX2, SOX9, SP1, SPOCK1, SPTBN2, SPTBN4, SREBF1, SSB, SSRP1, STAP2, STK4, STK40, STMN2, STRAP, SUMO2, SUPT16H, SWAP70, SYVN1, TAC3, TCP1, TDRD3, TFAP4, TFDP1, TFG, TFR2, TFRC, TGFB1, TGFB2, TGFBR2, TGM3, THBS1, TK1, TMBIM4, TNFRSF1A, TNFSF10, TNS2, TONSL, TOPAZ1, TP53, TPM1, TPM2, TRAF4, TRAF6, TRIB1, TRIM9, TRIO, TRIP12, TSC1, TSC22D1, TSN, TSPYL4, TTC38, TTLL6, TUBA1A, TUBB, TUBB2A, TXNDC11, UACA, UBE2J1, UBXN4, UCHL5, ULK2, UNC93B1, USP11, USP50, USP7, VEGFA, VHL, VKORC1, WASL, WWOX, XRN1, YBX1, YES1, YWHAB, YWHAG, YWHAQ, YWHAZ, ZBTB1, ZBTB48, ZBTB7A, ZKSCAN7, ZMYM4, ZMYND8, ZNF33A

Column: pone.0260514.s003.xlsx-Node_Coexpression_network-Genes
Caption: Based on the network centrality measures, the potential Hub genes were identified, among which SOC**S3**  List of genes involved in co-expression network related to fatty acid metabolism in the liver of Javanese fat tailed sheep.(XLSX)  Click here for additional data file
Genes (54): ACTA2, AOC3, AP3M2, ARMCX1, ASPN, C1QC, CD7, CDC42EP5, CKAP2, CLEC2D, CRIM1, DENND2A, ENG, F2R, GABBR1, GPC4, GPRASP1, GRK5, GSTCD, GSTP1, HDAC7, HRC, INTS6L, ITGA3, KAZN, KRT7, MCM4, MMP7, NEXN, NRN1, ODF2L, POFUT4, PRELP, PREX1, QSOX1, RAB31, RACGAP1, RAI2, RNASE1, RNASE6, SDC3, SEC14L1, SIGLEC9, SLC16A3, SMC2, SSC5D, TGFBR2, THBS2, TPM2, TPM4, TSPAN15, VSIR, ZAP70, ZNF83

Column: pone.0260514.s001.xlsx-fc1_5_raw_p-Gene_Symbol
Caption: HUSFA group, whereas 98 genes were found to be highly expressed in LUSFA group (**S1 Table**)  Differentially expressed genes with higher and lower fatty acid content in the liver of Javanese fat tailed sheep.(XLSX)  Click here for additional data file
Genes (113): ACTA2, AHSG, AKR1C3, AP3M2, APOA5, AURKC, B4GALT1, BHMT, CBX6, CCDC17, CCL27, CD22, CD7, CDC42EP5, CELSR3, CFAP221, CFHR5, CFI, CHP2, CKAP2, CLEC16A, CLEC2D, CLEC4E, CLSTN2, CMTM6, COL27A1, COQ10A, CPT1C, CYP17A1, DERL3, DIRAS3, DNAH11, DYNC2H1, EDAR, EFNB2, FABP7, FAM162B, GFPT1, GPC1, GPR107, GPRASP1, GSTCD, GUCA2A, HPCA, HRC, HSF4, IGF2R, ITGB3, KBTBD11, KCNC4, KCTD2, KL, KRT7, LEPR, LRRC3, LRRD1, LTF, MCM4, MESP2, MMP7, MRO, MYCBPAP, NAV3, NCMAP, NRN1, OTOL1, PGBD1, PGM2, PGPEP1L, PIGR, POFUT4, PREX1, PTK6, PTPRD, QSOX1, RAB35, RACGAP1, RBP1, REEP5, RHOB, RNASE6, SAMD14, SDC3, SEC22C, SEC24D, SEL1L, SIRPB2, SLC25A30, SLC26A6, SLC39A10, SLC43A2, SLC8A1, SMIM24, SOCS3, SPOCK1, SSC5D, ST3GAL1, TBC1D30, TGFBR2, TGM3, THAP6, TMEM253, TMEM54, TPM2, TRIB1, TSN, TTC38, TTC6, TTLL6, VPS26C, WNT10A, YBX2, ZBTB7A

Column: pone.0260514.s001.xlsx-KEGG_genes-Gene_Symbol
Genes (42): ACTA2, AKR1C3, AP3M2, APOA5, B4GALT1, BHMT, CCL27, CD22, CD7, CFI, CLEC4E, COL27A1, CPT1C, CYP17A1, DERL3, DNAH11, DYNC2H1, EDAR, EFNB2, FABP7, GFPT1, GPC1, IGF2R, ITGB3, KL, LEPR, MCM4, MMP7, PGM2, PIGR, PREX1, RAB35, SDC3, SEC24D, SEL1L, SLC26A6, SLC8A1, SOCS3, ST3GAL1, TGFBR2, TPM2, WNT10A
